Paper: PMC9013150
Gene lists read by software from the paper's tables and supplementary files (Rummagene). Names were converted to human gene symbols, whatever the organism studied; row order is not kept.

Column: 13072_2022_442_MOESM2_ESM.xlsx-Table_S2-Unnamed_7
Caption: and Methods. WGBS libraries were sequenced using the Illumina NovaSeq instrument and 300 to 5**2**  Additional file 2: Table S1. Summary statistics from Sus scrofa oocyte and blastocyst WGBS data analyses. Table S2. A list of DMRs between ICSI- and mICSI-derived blastocysts commonly identified by three DMR callers. Table S3. GO enrichment analysis for genomic features related to DMRs in the biological process category, analysed by PANTHER (http://www.pantherdb.org/). Table S4. GO enrichment analysis for genomic features related to DMRs in the molecular function category, analysed by PANTHER (http://www.pantherdb.org/). Table S5. GO enrichment analysis for genomic features related to unique DMRs in the Oocyte vs ICSI-derived blastocyst comparison. Table S6. GO enrichment analysis for genomic features related to DMRs unique in the Oocyte vs mICSI-derived blastocyst comparison. Table S7. Summary statistics of RNAseq data for ICSI- and mICSI-derived blastocysts. Table S8. Prediction of microRNA ssc-miR-10390 target genes in the Sus scrofa genome determined by miRanda. Table S9. Mitochondrial gene expression in ICSI- and mICSI-derived blastocysts. Table S10. DMRs associated with potential DEGs. Table S11. Blastocyst development rates following ICSI and mICSI
Genes (1093): ABCB9, ABCG2, ABHD16A, ABHD4, ABLIM1, ABLIM3, ACBD3, ACCS, ACOT11, ACSBG1, ADAM12, ADAMTS18, ADAMTS2, ADAMTS7, ADARB2, ADCK5, ADCY1, ADCY7, ADCY9, ADGRB1, ADGRD2, ADGRG2, ADGRL1, ADGRV1, ADIPOR2, ADORA2B, ADSS2, AEBP2, AFAP1L1, AFDN, AFF1, AFF2, AGA, AGAP1, AGBL4, AGK, AGO2, AGPAT1, AGPAT4, AGRN, AK5, AK8, AKAP19, AKAP7, ALCAM, ALDH1A2, ALDH4A1, ALG14, ALKBH4, ANAPC5, ANKFY1, ANKIB1, ANKRD10, ANKRD11, ANKRD31, ANKRD6, ANO1, ANO4, ANTXR2, AP1S2, AP2A2, APTX, ARFGEF2, ARHGAP10, ARHGAP26, ARHGAP45, ARHGEF11, ARHGEF37, ARHGEF38, ARHGEF7, ARID1B, ARID4B, ARMH3, ARRB1, ARSL, ASPM, ASTN2, ATF7IP, ATIC, ATL3, ATMIN, ATP10B, ATP11A, ATP2B1, ATP2B2, ATP2C2, ATP8A2, ATP8B2, ATP8B4, ATP9A, ATR, ATRX, ATXN1, ATXN10, AUTS2, AXIN2, B9D1, BABAM2, BAIAP2, BANP, BCAR3, BCAS4, BCL7B, BMPER, BMPR2, BNC2, BNIP3, BPHL, BPTF, BRAP, BRD1, BRD3, BRD9, BRWD1, BTBD16, BTNL9, C10orf90, C16orf46, C1QTNF2, C1orf21, C2CD2, C2CD3, C2orf76, C5orf47, C8B, CA5A, CABIN1, CABLES1, CACHD1, CACNA1E, CACUL1, CAMKK2, CAMTA1, CAP2, CAPN15, CAPN2, CAPZB, CBFA2T3, CBX2, CCBE1, CCDC180, CCDC191, CCDC40, CCDC66, CCDC8, CCDC85C, CCDC88C, CCM2, CCT5, CD101, CD22, CD99L2, CDCA7, CDCA7L, CDH13, CDH23, CDH4, CDH6, CDH7, CDHR2, CDK17, CDK5RAP2, CDK8, CDKN1A, CDX1, CDYL, CDYL2, CECR2, CELF3, CEP104, CEP164, CEP250, CEP43, CEP83, CERT1, CFAP100, CFAP20, CFAP299, CFAP46, CGNL1, CHCHD3, CHD3, CHD6, CHKA, CHMP6, CHRDL2, CHST12, CIITA, CLASP1, CLCA1, CLCN4, CLCN5, CLCN7, CLEC16A, CLIP1, CLP1, CLPB, CLYBL, CMIP, CNST, CNTFR, COG3, COL22A1, COL2A1, COL4A4, COLEC11, COPG2, COPS4, COQ6, COQ9, CPEB1, CPT2, CRACDL, CRAT, CREB5, CRISPLD2, CRTC1, CRYL1, CSF1, CSF1R, CSNK1D, CTBP2, CTNNA1, CTNND2, CTPS1, CTRC, CTSZ, CUL2, CUL3, CUL4A, CUL9, CXXC1, CYP39A1, CYP4B1, CYTH1, CYTH2, CYTH3, D2HGDH, DAGLA, DAPK1, DARS2, DAZAP1, DBNL, DCAF17, DCHS1, DCLK1, DDAH1, DDC, DDX23, DEAF1, DEF8, DENND1A, DENND1B, DENND2A, DENND2B, DENND3, DENND4A, DENND5A, DGKI, DHTKD1, DHX34, DHX35, DIAPH1, DIO2, DIP2B, DIP2C, DLG1, DLG4, DLGAP2, DLGAP4, DMBX1, DNAAF5, DNAH1, DNAH17, DNAH9, DNAJA3, DNAJB6, DNAJC11, DNAJC22, DNMT3A, DOC2B, DOCK6, DOCK7, DOK7, DPF3, DPP3, DPP6, DPP9, DPYD, DPYSL3, DRC11, DSCAML1, DSP, DST, DTNA, DYNC2I1, DYRK1A, DYSF, E4F1, EBF3, ECHDC3, EEFSEC, EGFR, EIF2B3, EIF4G1, EIPR1, ELAC2, ELL, ELOVL2, EML6, ENOPH1, ENOX1, EP400, EPB41L3, EPHX1, EPS8L3, ERGIC2, ERI3, ESRP1, ESRRB, ESRRG, EVC2, EVL, EXOC2, EXOC4, EYA4, F11R, FAM117B, FAM120B, FAM193A, FAM234A, FAM53A, FAM78B, FANCA, FANCM, FARP1, FASN, FBF1, FBH1, FBXO17, FBXO41, FGF14, FGF9, FGGY, FHIP2A, FIBCD1, FKBP15, FLACC1, FLII, FLNB, FLT1, FNDC1, FNDC3A, FOXK1, FOXN3, FOXP4, FRAS1, FRMD4A, FRMD4B, FRMD5, FRMPD3, FRMPD4, FSTL4, FUBP3, FYTTD1, G6PD, GAB2, GALNT11, GALNT14, GALNT2, GARS1, GAS7, GASK1B, GATB, GBE1, GID8, GLP2R, GLYATL3, GMDS, GNA12, GNPDA1, GOLPH3L, GPATCH1, GPC4, GPR12, GPR161, GPR39, GPSM2, GRAMD4, GRHL1, GRHL3, GRID1, GRIK2, GRIK3, GRIN2A, GRIP1, GRK5, GRM8, GSE1, GTF3C1, GTPBP8, HCCS, HDAC4, HDAC5, HDDC2, HEATR1, HIPK2, HIPK3, HIVEP1, HJURP, HLCS, HMCN2, HMGXB3, HNF1B, HS6ST1, HSD11B2, HSPA12A, HTR4, HTT, IFRD2, IFT54, IGDCC4, IGF1R, IGF2R, IGFALS, IGSF3, IKZF1, IL17D, IMPDH1, INCENP, INO80, INPP4A, INPP5A, INPP5D, INSYN1, INVS, IPO11, IQCK, IQSEC1, IRAG1, ITGB4, ITPR1, ITPR2, ITSN1, IWS1, JADE1, JAKMIP2, JAKMIP3, JARID2, JMY, JPH1, KANSL1, KAT5, KBTBD6, KCNH7, KCNH8, KCNIP1, KCNJ2, KCNK9, KCNMA1, KCNQ1, KCP, KDM1B, KDM2B, KDM4B, KDM4C, KDM8, KHDRBS2, KIAA0319L, KIAA0513, KIAA1191, KIAA1549, KIDINS220, KIF14, KIF21B, KIF2A, KIF2C, KIFC3, KITLG, KLF11, KLF12, KLF13, KLHDC4, KLHL3, KMT2B, KMT2C, KNTC1, KSR1, LAMA3, LAMB1, LAPTM4B, LATS2, LDAH, LDLRAD3, LDLRAD4, LEF1, LGR6, LIG1, LIMCH1, LMF1, LMNTD2, LMTK1, LMTK2, LNX2, LPAR1, LPIN1, LRRC36, LRRC8C, LRRC8D, LSM4, LTA4H, LUZP1, LUZP2, LYN, LYPLA1, LYRM7, MACF1, MACROH2A1, MAD1L1, MAEA, MAEL, MAGI1, MAML1, MAN1A2, MANBA, MAP1B, MAP2K3, MAP3K3, MAP3K9, MAP7D2, MAPK1, MAPKAP1, MAPT, MARK4, MAST2, MBTPS1, MCC, MDFIC, MEAF6, MED19, MED27, MEF2B, MEGF6, MEGF8, MFSD6, MGAT3, MGAT5B, MGMT, MIA3, MINDY4, MIPEP, MKS1, MLLT10, MLX, MLYCD, MMP17, MMP3, MNAT1, MNT, MOB2, MOB3A, MOSPD2, MPPED2, MPRIP, MPV17L2, MROH1, MRPL42, MRPS14, MRPS18B, MRPS22, MRTFB, MSI2, MT4, MTCL2, MTF2, MTHFD1L, MTM1, MTNR1B, MX1, MYLK, MYO1D, MYO3B, MYO7A, MYOCD, NAA50, NALCN, NAPA, NAV2, NAV3, NCAPG, NCAPG2, NCK1, NCK2, NCLN, NCOR2, NDRG4, NDUFA10, NDUFS6, NEDD9, NEIL1, NEK6, NEK7, NFATC2, NFIC, NGEF, NHS, NHSL3, NIM1K, NLRC3, NLRC5, NLRP13, NMNAT2, NOL11, NOL4, NOL6, NOP53, NPEPPS, NPRL3, NPTX1, NPTXR, NQO2, NR5A1, NRF1, NRG2, NRXN3, NSD2, NSUN5, NTN1, NTN4, NUCB1, NUDCD3, NUDT16L1, NUDT3, NUP214, NUP58, NXN, OSBPL10, OSBPL8, OSR1, OVCH1, P4HA2, PABPC1L, PACC1, PALM2AKAP2, PAN3, PARD3, PARP1, PASK, PAXIP1, PCCA, PCDHGA4, PCGF2, PCGF6, PCP4, PCSK4, PCSK7, PDCL, PDE10A, PDE1B, PDE1C, PDE6A, PDE8A, PDIA5, PDK2, PDK4, PELP1, PEPD, PFKM, PFKP, PGA5, PGD, PGS1, PHACTR1, PHACTR3, PHEX, PHF2, PHRF1, PHYKPL, PIEZO1, PIGQ, PIK3CD, PIP4K2A, PITRM1, PLA2G6, PLAG1, PLB1, PLCB1, PLCB4, PLCG2, PLD5, PLEC, PLEKHB1, PLEKHM1, PLEKHM3, PLPP1, PLXNA4, PLXNB1, PNLDC1, POC1A, POLN, POLR3B, POMGNT1, POU2F1, POU6F2, PPARGC1B, PPEF2, PPFIA1, PPFIBP2, PPM1E, PPP1R37, PPP2R1B, PPP2R2B, PPP6R2, PPP6R3, PPTC7, PRC1, PRDM10, PRDM15, PRDM2, PRDM4, PRDM6, PRKAG2, PRKCZ, PRKDC, PRKRA, PROX1, PRP4K, PRPF31, PRR14, PRRC2B, PRRC2C, PSME3IP1, PSMG4, PSTPIP1, PTDSS1, PTGIR, PTK2, PTP4A3, PTPN9, PTPRB, PTPRJ, PTPRN2, PTPRT, PYGM, PYROXD1, QSOX1, R3HDM2, RAB11B, RAB11FIP2, RAB11FIP4, RAB22A, RAB28, RAB33A, RAB5C, RABEP2, RAD9B, RADIL, RAF1, RAI1, RAI2, RALGAPA1, RALGAPA2, RAMP1, RAP1B, RAP2C, RAPGEF1, RAPGEF2, RAPGEF5, RASGEF1B, RASGEF1C, RASGRF2, RASL10B, RASSF3, RBM10, RBM19, RBPJ, RCAN1, RCC2, RECK, RECQL5, RELT, REPS2, RGS12, RHBDL3, RHCE, RHOQ, RIC3, RIN3, RINL, RIPK4, RNASEH2B, RND1, RNF157, RNF169, RNF180, RNF32, ROCK2, RPH3AL, RPL31, RPS6KA5, RPTOR, RSU1, RUNX1, RUNX2, RUNX3, RUSC1, RYR3, SACS, SANBR, SAP130, SARS1, SART1, SATB2, SBF1, SBNO2, SCAF8, SCFD1, SCG3, SCN5A, SCUBE1, SDK1, SDR42E2, SEC23B, SELENBP1, SEMA3G, SEMA4D, SEPTIN2, SEPTIN8, SEPTIN9, SERPINB6, SETD5, SETX, SF3B2, SGMS1, SGSM2, SH2D3C, SH3GLB2, SH3KBP1, SH3PXD2A, SH3RF1, SH3YL1, SHANK2, SHISAL1, SHROOM2, SIRT4, SIRT5, SKA3, SKI, SKIC2, SLC10A3, SLC12A7, SLC1A5, SLC20A2, SLC22A23, SLC24A4, SLC25A24, SLC2A13, SLC2A9, SLC37A1, SLC38A10, SLC38A8, SLC3A1, SLC41A2, SLC41A3, SLC43A2, SLC44A1, SLC44A3, SLC5A10, SLC6A8, SLC71A2, SLC7A1, SLC8A3, SLC9A2, SLC9A7, SLC9A9, SLC9D1, SMURF1, SNAI3, SNCA, SND1, SNRNP48, SNRNP70, SNX15, SNX29, SNX31, SNX9, SOCS5, SOD2, SON, SORBS1, SORCS2, SORL1, SPAG1, SPATA6, SPATS2, SPATS2L, SPECC1, SPIDR, SPIN3, SPINDOC, SPMAP2L, SPNS2, SPOCK1, SPRYD3, SPTAN1, SPTB, SPTBN2, SRL, SRP9, SRPK2, SRPX, SRRM4, SSBP3, ST18, ST3GAL3, ST6GAL2, ST6GALNAC3, STAMBP, STAU1, STIM1, STK10, STK24, STK32C, STK33, STK39, STMN3, STPG2, STX18, STXBP1, SULF2, SUN1, SUPT5H, SUSD6, SYNGAP1, SYNJ2, SYNPO, SYT3, TAB1, TACR1, TADA2B, TAF15, TAF3, TAF5L, TAFA4, TAFA5, TANC1, TANGO6, TBC1D1, TBC1D22A, TBC1D2B, TBC1D8, TBCD, TBX5, TCERG1L, TCOF1, TDP1, TDRD10, TECTA, TENM2, TENT4A, TESPA1, TF, TFF2, TG, TGFB2, TGFBI, TGFBR3, THSD1, TIAM2, TICRR, TKT, TLE1, TLK2, TMA16, TMEM11, TMEM129, TMEM147, TMEM184B, TMEM185A, TMEM236, TMEM248, TMEM59L, TMPRSS6, TNFAIP3, TNFRSF1B, TNKS, TNRC18, TNRC6B, TPD52, TPD52L2, TPRA1, TPST1, TRAM1, TRAM2, TRAP1, TRAPPC13, TRAPPC8, TRAPPC9, TRIM66, TRIP13, TRMT13, TRMU, TRRAP, TSPAN11, TTC1, TTC27, TTC28, TTLL1, TTPAL, TTYH3, TUBA8, TUBB1, TUBB2B, TUBGCP3, TXLNB, TXLNG, TXNDC11, TXNRD1, UBE2G2, UBE2J2, UBE2O, UBXN1, UCHL5, UFM1, UPF2, UPK3A, UQCC6, URB1, UROS, USP10, USP11, USP12, USP13, USP21, USP34, USP35, USP5, VARS1, VAV2, VCAN, VDAC1, VIPR2, VOPP1, VPS13B, VPS37D, VPS53, VSNL1, VWC2, WAS, WDFY3, WDR1, WDR25, WDR90, WNK1, WNT11, WNT2, WWC3, WWOX, WWP2, XPO4, YIPF1, YIPF2, ZBTB34, ZBTB37, ZBTB44, ZBTB7A, ZC3H13, ZC3H4, ZCCHC14, ZDHHC20, ZDHHC7, ZDHHC8, ZFP64, ZFYVE27, ZFYVE9, ZGPAT, ZMAT4, ZMYND8, ZNF18, ZNF250, ZNF276, ZNF407, ZNF454, ZNF606, ZNF623, ZNF644, ZNF703, ZNF784, ZNF81, ZNF831, ZNHIT6, ZSCAN20, ZSWIM3

Column: 13072_2022_442_MOESM2_ESM.xlsx-Table_S8-Unnamed_2
Genes (117): AGFG1, ANKFN1, APC, APPBP2, ARHGAP11A, B3GALNT1, BBS12, BBS9, CC2D2B, CCNT1, CCNT2, CD109, CDH11, CDH8, CDNF, CLHC1, CMC1, CMKLR1, CNEP1R1, COL25A1, COQ10B, CRISP3, CUL4B, CYSLTR1, DCLK1, DCP2, DDI2, DDX6, DNAH12, DNAJA2, DPY19L3, DRP2, EMSY, EPHA3, ESRRG, FGF14, FREM2, GIGYF2, GJA1, GJC1, GJD2, GMEB1, GMPR2, GPHN, GPR161, GTF2E1, GTF2H1, GUCY1B1, IGDCC4, IKZF2, INO80D, IRAK3, KCNK6, KCNS2, KDM3A, KLHL28, LHFPL2, LIN52, MAPK4, MATCAP2, NECTIN3, NME9, OGT, PAK2, PANK3, PAPOLA, PDE1A, PDE3B, PIWIL1, PMP2, PPM1H, PTCD3, PUM2, RABGAP1L, RALGDS, RANBP6, RASIP1, RBM12, RBM12B, RBM33, RMDN1, RNF123, RUNX1T1, RYK, SACM1L, SEC61A1, SETDB2, SIRPB2, SLC30A1, SMURF2, SPAG16, SPAST, SPOP, STAC, SYNE1, SYT10, TAOK1, TASOR, TEX50, THRB, THUMPD3, TLCD4, TNRC6A, TPD52, TRA2A, TRA2B, TSC22D1, TSPAN5, TXLNG, UBE2V2, UBR5, USP1, USP33, WT1, YEATS2, ZDHHC15, ZFAT

Column: 13072_2022_442_MOESM2_ESM.xlsx-Table_S10-Unnamed_6
Genes (43): ACOT11, ACSBG1, ADCY7, ATP8B4, CACHD1, CAMKK2, CDH4, CLCN4, CMIP, CNTFR, CRACDL, CREB5, CTSZ, CYP4B1, DPYD, ELL, FGGY, HSD11B2, IFT54, IRAG1, KCNH7, KITLG, KLF11, LIG1, LPIN1, MAP3K3, MCC, NAV3, NHS, NTN4, PTPRB, RAPGEF5, RASGEF1B, RCAN1, RFX5, SHANK2, SLC12A7, SLC24A4, SNX9, ST6GALNAC3, STK39, TBC1D8, TMEM185A

Column: 13072_2022_Article_442.nxml--Gene_symbol
Caption: In all, differential gene expression analysis identified 5**2**  Differentially expressed genes between ICSI- and mICSI-derived blastocystsssc-mir-10390CDK5R2ADAMTS12SMTNMBTD1TSNHBEGFMFAP5GPCPD1NEK2WWTR1GRAMD1BSLC2A2ABCA12NBR1PCDH18ZEB2FOXA1TINAGCYP2C42STOX2AXIN1CXCR4PLK2RGNGATAD2BSESN1LMNB2RN18STALDO1
Genes (27): ABCA12, ADAMTS12, AXIN1, CDK5R2, CXCR4, FOXA1, GATAD2B, GPCPD1, GRAMD1B, HBEGF, LMNB2, MBTD1, MFAP5, NBR1, NEK2, PCDH18, PLK2, RGN, SESN1, SLC2A2, SMTN, STOX2, TALDO1, TINAG, TSN, WWTR1, ZEB2
